Source: Rummagene, which extracts columns of genes from supplementary tables. Genes are given as human symbols even where the study used another organism, and not in the table's order.

Genes (57): ACSL1, AKT3, APOC2, ARHGAP24, ARHGAP26, AUTS2, BNC2, CHST11, CYFIP1, DENND3, DIAPH2, DOCK4, DSCAM, ELL2, FAM13A, FAM149A, FHIT, FMNL2, FRMD4A, GAB2, HAMP, HS3ST4, HSPH1, IPCEF1, ITPR2, KCNMA1, LDLRAD4, LRMDA, MAML2, MCF2L2, NAV3, OLR1, OXR1, P4HA1, PADI2, PAG1, PDE3B, PLXDC2, QKI, SAMSN1, SDK1, SFMBT2, SH3RF3, SLC11A1, SLC1A3, SLC25A37, SLC2A5, SPP1, SRGAP2, SRGAP2B, SSH2, ST6GAL1, ST6GALNAC3, SYNDIG1, TCF12, ZFAND3, ZSWIM6
Column: 41467_2024_49312_MOESM7_ESM.xlsx-DGE_all_clusters-Unnamed_168

Genes (1827): A2M, ABCB1, ABCB4, ABCG2, ABHD1, ABHD11, ABHD12B, ABHD3, ACKR2, ACKR3, ACSL1, ACSL4, ACTB, ACTG1, ACY3, ADAM12, ADAM8, ADAMTS1, ADAMTS17, ADAMTS19, ADAMTS2, ADAMTS9, ADAMTSL2, ADARB1, ADCK5, ADCY3, ADCY4, ADGRB2, ADGRB3, ADGRG1, ADGRG5, ADGRG6, ADIRF, ADM, ADRB1, ADRB2, AEN, AFAP1L1, AFF3, AFG2A, AGBL4, AGBL5, AGMAT, AHNAK, AICDA, AIF1, AK9, AKAP14, AKR1D1, ALCAM, ALDH1A2, ALDOA, ALKBH6, ALOX15B, ALOX5AP, ALPK3, ANGPTL1, ANK2, ANK3, ANKRD22, ANKRD30A, ANKRD33B, ANKRD37, ANKRD49, ANKRD55, ANKS4B, ANO5, ANTXR2, ANXA1, ANXA2, ANXA2R, ANXA6, AOPEP, APBA1, APOBEC3A, APOC1, APOC2, APOE, APOL4, APOLD1, APP, AR, AREG, ARHGAP10, ARHGAP11B, ARHGAP20, ARHGAP32, ARHGAP42, ARHGDIG, ARHGEF3, ARHGEF38, ARHGEF9, ARID5B, ARL17B, ARL4A, ARL5C, ARMH1, ARRDC3, ASB2, ASCL4, ASF1B, ASPM, ASTN1, ASTN2, ATF3, ATF7IP2, ATP10A, ATP13A3, ATP1A3, ATP1A4, ATP1B3, ATP2B2, ATP2C1, ATP5F1E, ATP8B1, AURKB, AURKC, AUTS2, AZI2, AZIN2, B2M, B3GAT2, B3GNT5, BACE2, BACH1, BACH2, BAG3, BAMBI, BANK1, BCAS2, BCAS3, BCAT1, BCL11B, BCL2, BCL2A1, BCL2L14, BCL2L15, BCO2, BEND6, BEX1, BHLHE40, BHLHE41, BICC1, BMP6, BMP8B, BNIP3L, BNIPL, BRINP2, BRINP3, BRIP1, BTBD9, BTF3, BTG1, BTG2, BUB1, C11orf71, C11orf96, C12orf42, C12orf56, C16orf86, C16orf96, C1QA, C1QB, C1QC, C1QTNF7, C1orf162, C1orf56, C2orf15, C5AR1, C5AR2, C5orf63, C8orf34, C9orf72, CA1, CA10, CA3, CA8, CABLES1, CABYR, CACNA1A, CACNA1C, CACNA1D, CACNA1F, CACNB4, CACNG8, CADM1, CADM2, CADPS2, CAGE1, CALCB, CALCR, CAMK2A, CAMK4, CAMKMT, CAMKV, CAPG, CAPN14, CAPS2, CARD14, CARMIL1, CBLB, CC2D2B, CCDC102B, CCDC136, CCDC14, CCDC146, CCDC150, CCDC171, CCDC196, CCDC24, CCDC3, CCDC30, CCDC60, CCK, CCL2, CCL20, CCL22, CCL3, CCL3L1, CCL4, CCL4L2, CCL5, CCL8, CCN1, CCN2, CCNB3, CCND1, CCR10, CCR3, CCR7, CD14, CD163, CD163L1, CD177, CD19, CD1C, CD1E, CD2, CD207, CD226, CD27, CD274, CD36, CD38, CD3D, CD3E, CD3G, CD40LG, CD52, CD63, CD69, CD70, CD74, CD79A, CD79B, CD83, CD9, CDC25C, CDCA8, CDH1, CDH13, CDIN1, CDK1, CDK14, CDK3, CDK5R2, CDK6, CDKN1A, CDKN1C, CDPF1, CEBPB, CEBPD, CECR2, CELA1, CELF3, CEMIP, CEMIP2, CENPE, CENPF, CENPP, CEP128, CEP131, CEP41, CES1, CFAP119, CFAP299, CFAP74, CFAP96, CFD, CFL1, CGNL1, CH25H, CHAC1, CHGA, CHGB, CHI3L1, CHIT1, CHMP1B, CHN1, CHODL, CHORDC1, CHRM1, CHST11, CHSY1, CHSY3, CIB2, CIMIP2B, CITED2, CITED4, CKB, CLDND2, CLEC10A, CLEC17A, CLEC2B, CLEC4E, CLEC9A, CLIC2, CLIC5, CLK1, CLMP, CLSPN, CLSTN2, CLU, CLYBL, CMSS1, CMTM2, CMTR2, CNBD2, CNGA4, CNKSR2, CNNM2, COBLL1, COCH, COL14A1, COL4A2, COL4A4, COLEC12, COMMD6, CORO1A, CORO6, COX19, COXFA4L3, CPA6, CPAMD8, CPED1, CPM, CPNE4, CPNE6, CPNE8, CR1, CRACD, CRADD, CREB5, CREG2, CREM, CRIP1, CRLF2, CRMP1, CROCC, CRYAB, CRYBB2, CRYM, CSGALNACT1, CSKMT, CSMD1, CST3, CST7, CTH, CTNNA2, CTNNA3, CTSD, CTTNBP2, CX3CL1, CX3CR1, CXCL1, CXCL10, CXCL12, CXCL2, CXCL8, CXCR3, CXCR4, CYBA, CYCS, CYP19A1, CYP26A1, CYP27C1, CYRIA, CYSLTR1, CYTIP, CYTL1, DAB1, DACT3, DAPK1, DBI, DCC, DCN, DCP1B, DDIT4, DENND2A, DENND2C, DEPTOR, DERL3, DHRS9, DIAPH3, DIO2, DIPK1A, DIPK1B, DISP1, DLC1, DLEU7, DLG2, DLGAP2, DMC1, DNAAF1, DNAH11, DNAH9, DNAJA4, DNAJB1, DNAJB4, DNAJB6, DNAJC28, DNASE1L3, DND1, DNM3, DOCK3, DOCK4, DPEP3, DPH6, DPP10, DPP4, DPP6, DRC10, DSCAM, DTL, DTWD2, DUSP1, DUSP15, DUSP16, DUSP19, DUSP2, DUSP7, DYNLT2, EBF1, EDA, EDA2R, EDN1, EEF1A1, EEF1B2, EEPD1, EFCAB11, EFEMP1, EFHB, EFNA3, EFNB2, EGFL7, EGR1, EGR2, EGR3, EHHADH, EID2B, EIF1, EIF2AK3, ELAVL4, ELL2, ELMOD3, ELOVL5, ELOVL7, EMB, EMID1, EMILIN1, EMP3, ENC1, ENO3, ENOX2, ENPP1, ENPP3, ENTREP1, ENTREP2, EPB41L3, EPHA4, EPHB1, ERC2, EREG, ERG, ERO1A, ERP27, ERRFI1, ESF1, ESR1, ESRRG, ESYT2, EXPH5, EXT1, EYA2, EZR, F13A1, F2R, F2RL1, F8A1, FABP3, FABP5, FABP6, FABP7, FAM107A, FAM110B, FAM117B, FAM135B, FAM13A, FAM149A, FAM162A, FAM171A2, FAM177B, FAM180B, FAM184B, FAM20A, FANCC, FAR2, FAU, FBLIM1, FBN2, FBXL16, FBXO16, FBXO44, FCER1A, FCER1G, FCGBP, FCGR1A, FCGR2B, FCGR3A, FCGR3B, FCN1, FFAR3, FGF13, FGF2, FGF20, FGF7, FGFBP3, FGFR1, FGL1, FGL2, FHIP2A, FILIP1L, FIRRM, FKBP4, FKBP6, FLT1, FMN1, FMN2, FMNL2, FN1, FNIP2, FOCAD, FOLR2, FOS, FOSL1, FOSL2, FOXM1, FOXP2, FPR1, FRMD4A, FRMPD4, FRRS1, FSAF1, FSCN1, FTCDNL1, FTH1, FTL, FXR1, FYN, G0S2, GABRA3, GABRA5, GAD1, GADD45B, GADD45G, GAL3ST4, GALNT18, GALNTL6, GALT, GAP43, GAPDH, GAREM1, GASK1A, GASK1B, GATM, GBE1, GBP1, GBP5, GCNT2, GDAP1, GDF11, GDF15, GDF9, GFAP, GIMAP6, GIMAP7, GK, GLCCI1, GLCE, GLDN, GLIS3, GLRA3, GLUL, GNA12, GNA13, GNG2, GNG3, GNLY, GNMT, GOLGA6L7, GOT1, GPAT3, GPBP1, GPC2, GPER1, GPM6B, GPNMB, GPR137C, GPR174, GPR183, GPR34, GPR42, GPR84, GPRC5C, GPRIN1, GREP1, GRID2, GRIK1, GRIP1, GRK7, GSTCD, GSTM3, GSTM4, GSTM5, GTSE1, GUCY1A1, GULP1, GVQW3, GZMA, GZMK, GZMM, H1-0, H1-10, H1-2, H1-3, H1-4, H1-5, H2AC11, H2AC15, H2AC16, H2AC17, H2AC18, H2AC19, H2AC21, H2AC6, H2BC11, H2BC15, H2BC18, H2BC21, H2BC26, H2BC5, H2BC9, H3-3B, H3-7, H3C10, H3C12, H3C2, H4C3, H4C5, HAMP, HARBI1, HAS1, HBA1, HBA2, HBB, HCAR3, HCN2, HCST, HDAC9, HDX, HERPUD1, HES1, HES6, HESX1, HIBCH, HIF1A, HILPDA, HIP1, HIVEP2, HIVEP3, HK2, HLA-B, HLA-DPA1, HLA-DPB1, HLA-DQA1, HLA-DQA2, HLA-DQB1, HLA-DRA, HLA-DRB1, HLA-DRB5, HLCS, HMBS, HMGCS1, HMMR, HMOX1, HNRNPA1L3, HNRNPH1, HOMER1, HOPX, HP, HPGDS, HPS4, HRH1, HS2ST1, HS3ST2, HS3ST3A1, HSD17B13, HSD17B6, HSP90AA1, HSP90B1, HSPA1A, HSPA1B, HSPA4L, HSPA5, HSPA6, HSPB1, HSPD1, HSPE1, HSPH1, HTR2C, HTR7, HUNK, IBSP, ICA1L, ID1, ID2, ID3, IDO2, IER2, IER3, IER5, IFI27, IFI30, IFI44L, IFIT2, IFIT3, IFITM1, IFITM2, IFITM3, IFNE, IFRD1, IGF1, IGF2BP3, IGFBP4, IGLL1, IGSF10, IGSF11, IGSF21, IGSF6, IKBKE, IKZF2, IKZF3, IL10, IL12RB2, IL15, IL18R1, IL1A, IL1B, IL1R2, IL1RAP, IL1RAPL1, IL1RN, IL21R, IL2RB, IL32, IL3RA, IL4I1, IL6, IL7R, ILDR1, INA, INHBA, INKA1, INPP4A, INPP4B, INSIG1, INSIG2, IP6K2, IPCEF1, IQCJ-SCHIP1, IQGAP2, IRAK2, IRF2BPL, IRF7, ISG15, ITGA9, ITGB3BP, ITGB7, ITIH5, ITK, ITM2A, ITM2B, ITSN1, JARID2, JCHAIN, JUN, JUNB, JUND, KANK2, KANSL1L, KAZN, KBTBD12, KBTBD7, KCNE1, KCNF1, KCNG1, KCNH1, KCNH7, KCNIP1, KCNIP4, KCNJ1, KCNJ2, KCNK1, KCNK13, KCNMA1, KCNMB1, KCNMB2, KCNN1, KCNQ3, KCNQ5, KCNV2, KCTD11, KDM4D, KHDRBS2, KHDRBS3, KIAA0825, KIAA1328, KIF14, KIF20B, KIF26B, KIF4A, KIFC1, KIRREL3, KLF12, KLF2, KLHL35, KLHL6, KLHL9, KLRB1, KLRD1, KNL1, KNOP1, KRABD4, KYNU, LAMA2, LAMB3, LAMP5, LAPTM4B, LASP1NB, LAT, LBH, LBX2, LCK, LDAH, LDHA, LDLRAD3, LEF1, LEKR1, LGALS1, LGALS2, LGALS3, LGMN, LGR4, LHCGR, LHX2, LILRA4, LIMD2, LIME1, LIMK2, LIN7B, LINC02798, LIPA, LIPC, LIPG, LMO1, LPAR1, LPAR6, LPL, LPO, LRATD1, LRIG1, LRMDA, LRP1B, LRP5, LRRC23, LRRC36, LRRC4C, LRTM3, LSAMP, LSP1, LST1, LTB, LTBP1, LTC4S, LY6H, LYG2, LYPD3, LYVE1, LYZ, MACROD2, MAFB, MAGED1, MAGEF1, MAGI1, MAGI2, MAGI3, MALT1, MAMDC2, MAMLD1, MAN1A1, MAN2A1, MANF, MAP1B, MAP3K13, MAP3K8, MAPK10, MAPK8, MAPRE2, MARCHF3, MARCO, MARVELD2, MB21D2, MBLAC1, MBNL3, MCEMP1, MCF2L2, MCTP1, MCTP2, MCU, MDFIC, MDGA2, MECOM, MED12L, MEI4, MEIKIN, MEIOC, MEIS1, MELK, MEPE, MERTK, METRNL, METTL25, METTL27, MGLL, MIB1, MID1, MIF, MIMS1, MITF, MLKL, MLLT3, MLXIPL, MMP14, MMP7, MMP9, MMRN1, MMS22L, MNDA, MOB3B, MOB4, MORC1, MOS, MOV10L1, MPDZ, MRC1, MROH8, MRPS6, MS4A4A, MS4A4E, MSH4, MSMO1, MSN, MT-ATP6, MT-ATP8, MT-CO1, MT-CO2, MT-CO3, MT-CYB, MT-ND1, MT-ND2, MT-ND3, MT-ND4, MT-ND4L, MT-ND5, MT-ND6, MT1E, MT1G, MT1H, MT1X, MT2A, MT3, MTBP, MTCP1, MTERF1, MTERF2, MTFP1, MTSS1, MUTYH, MXD1, MYBL2, MYBPC3, MYCL, MYL6, MYO10, MYO15A, MYO16, MYO1D, MYO1E, MYOCOS, MZB1, NAA80, NAALADL2, NACA, NALF1, NAMPT, NANOG, NAPSA, NARS2, NAT14, NAT9, NAV2, NAV3, NCAM1, NCAM2, NCAPH, NCBP2AS2, NCF1, NCK2, NCKAP5, NCMAP, NCOA5, NCOR2, NDC80, NDRG4, NEDD4L, NEK10, NEK5, NETO2, NEURL1, NEXMIF, NFIA, NFILZ, NFKB1, NFKBIA, NGB, NGLY1, NHS, NHSL1, NIBAN1, NIPSNAP3B, NKAIN1, NKAIN2, NKAIN3, NKAPL, NKG7, NKX3-1, NLGN4Y, NLRC3, NLRP1, NNAT, NOS1AP, NPAS1, NPAS3, NPFFR1, NPIPA2, NPTX1, NPTX2, NPTXR, NPY1R, NR3C2, NR4A1, NR4A2, NR4A3, NR6A1, NRARP, NRCAM, NRG1, NRG3, NRGN, NRL, NRP1, NRXN1, NSUN5, NSUN7, NT5C, NTM, NTRK3, NUBPL, NUDT17, NUP62CL, NUPR1, NYAP2, NYNRIN, OAT, OLFM1, OLFML3, OLR1, OR11G2, OR2B11, OR3A2, OR3A3, OR52K1, OR5H14, OSBPL6, OSM, OSTN, OTUD1, OXER1, OXR1, P2RY1, P2RY12, P2RY13, P2RY14, P3H2, P3H4, P4HA1, PADI1, PADI2, PAM, PAMR1, PANX2, PAPOLG, PAQR7, PARD3B, PARPBP, PASK, PAWR, PBX1, PCDH12, PCDH8, PCDH9, PCED1B, PCLAF, PCLO, PCOLCE, PCOLCE2, PCSK5, PDE10A, PDE1A, PDE3A, PDE3B, PDE4B, PDE4C, PDE4D, PDE5A, PDE6C, PDE8A, PDGFB, PDGFC, PDIA3, PDK1, PDK3, PDK4, PDP1, PEAK1, PEBP4, PELI2, PENK, PFDN5, PFKFB3, PFKFB4, PFN1, PFN4, PGAP1, PGBD4, PGCKA1, PHACTR1, PHACTR2, PHKA1, PHLDA1, PHLDA2, PHYHIP, PIAS3, PID1, PIDD1, PIF1, PIGW, PIM2, PIP5K1B, PKDCC, PKHD1L1, PKIA, PKIB, PLA2G4A, PLAC8, PLAC8L1, PLAT, PLAUR, PLCB1, PLCL1, PLCXD3, PLD1, PLD4, PLET1, PLIN2, PLK1, PLK2, PLOD2, PLP1, PLPP3, PLPPR4, PLSCR2, PLTP, PLXDC1, PMEL, PNCK, PNMA5, POLQ, POLR1G, POLR2J2, POLR3G, PPA1, PPARG, PPARGC1A, PPIA, PPM1L, PPOX, PPP1R14A, PPP1R15A, PPP1R16A, PPP1R1A, PPP1R3C, PPP2R2B, PPP4R4, PRDM1, PRDM11, PRELID2, PRICKLE2, PRKCA, PRKCE, PRKCG, PRKD1, PRKG1, PRKN, PRMT8, PRMT9, PRPH2, PRR16, PRR22, PRRG2, PRRT1, PRSS21, PSD3, PSRC1, PTCHD4, PTGER2, PTGES3, PTGIR, PTGS2, PTMA, PTPN14, PTPN20, PTPRCAP, PTPRD, PTPRG, PTPRM, PTPRN, PTPRR, PUDP, PUS7L, PXDNL, PXT1, PYCR1, PZP, QTRT1, RAB17, RAB26, RAB27B, RAB37, RAB3A, RAB3IL1, RAB42, RAB7B, RABL2A, RACK1, RAD51, RAD51B, RAD54B, RAG1, RAMP1, RANBP2, RAPGEF1, RAPGEF5, RASD1, RASGEF1C, RASL10A, RASL11A, RASL11B, RASSF3, RASSF8, RBFOX1, RBKS, RBM34, RBMS3, RBP5, RCAN2, RCCD1, REEP2, RELL2, RFC3, RGCC, RGL1, RGL4, RGP1, RGS1, RGS13, RGS16, RGS2, RGS4, RGS5, RGS6, RGS7, RGS9, RHBDL1, RHEX, RHOB, RHOH, RHOT2, RIC3, RIMS2, RIN2, RIPK2, RIPOR2, RNASE1, RNASE6, RNF144B, RNF150, RNF175, RNF180, RNF207, RNF24, RNLS, RNMT, ROBO2, ROR2, RORA, ROS1, RPL10, RPL10A, RPL11, RPL12, RPL13, RPL13A, RPL14, RPL15, RPL17, RPL18A, RPL19, RPL21, RPL22, RPL23, RPL23A, RPL24, RPL26, RPL27, RPL27A, RPL28, RPL29, RPL3, RPL30, RPL31, RPL32, RPL34, RPL35, RPL35A, RPL36, RPL36A, RPL37, RPL37A, RPL38, RPL39, RPL41, RPL5, RPL6, RPL7, RPL7A, RPL8, RPL9, RPLP0, RPLP1, RPLP2, RPS12, RPS13, RPS14, RPS15, RPS15A, RPS17, RPS18, RPS19, RPS2, RPS20, RPS21, RPS23, RPS24, RPS25, RPS26, RPS27, RPS27A, RPS28, RPS29, RPS3, RPS3A, RPS4X, RPS4Y1, RPS5, RPS6, RPS6KA2, RPS6KA6, RPS6KL1, RPS7, RPS8, RRM2, RSAD2, RTL8B, RTN1, RTTN, RUMY4, RUNDC3A, RUNDC3B, RUNX1, RUNX1T1, RUNX3, RYR2, S100A1, S100A10, S100A11, S100A12, S100A4, S100A6, S100A8, S100A9, S100B, S100P, S100Z, S1PR1, S1PR3, SALL1, SAMD12, SAMD4A, SAMD9L, SAMSN1, SAT1, SCFD2, SCG2, SCHIP1, SCLT1, SCMH1, SCML4, SCN3B, SCNN1A, SCRN2, SDC2, SDF2L1, SDHAF4, SDK1, SEL1L3, SELENBP1, SELENOP, SEMA4A, SEMA4C, SEMA4G, SEMA5A, SEMA6D, SERPINA1, SERPINA3, SERPINB9, SERPINE1, SERPINE3, SERPINF1, SERPINH1, SESN3, SETBP1, SFMBT2, SFXN1, SGCD, SGK1, SGO2, SH3BGRL3, SH3RF3, SHBG, SHC3, SHLD1, SHLD3, SIGLEC15, SIPA1L1, SIT1, SKAP1, SLC14A2, SLC16A10, SLC16A14, SLC16A3, SLC17A7, SLC18A1, SLC1A1, SLC22A23, SLC25A21, SLC25A37, SLC25A45, SLC2A14, SLC2A3, SLC30A10, SLC30A3, SLC35F3, SLC35G1, SLC38A4, SLC46A3, SLC4A8, SLC51A, SLC5A3, SLC5A5, SLC5A9, SLC60A1, SLC6A17, SLC6A3, SLC7A5, SLFNL1, SLIT2, SLPI, SMAD1, SMC1B, SMG8, SMIM35, SMYD3, SNAI1, SNAP25, SNAPC1, SNCB, SNCG, SNTB1, SNX22, SNX32, SOCS3, SOCS6, SOD2, SORBS1, SORCS1, SOX12, SOX4, SOX5, SPACA6, SPAG16, SPAG8, SPARCL1, SPATA22, SPATA6, SPATA6L, SPDYE1, SPDYE16, SPDYE2, SPDYE21, SPDYE3, SPDYE6, SPECC1, SPIB, SPIN2A, SPNS2, SPOCK1, SPOCK2, SPON1, SPP1, SPRED1, SPSB3, SPTBN2, SPTLC3, SREBF2, SRGAP1, SRGN, SSC5D, SSPN, SST, ST18, ST6GALNAC3, ST8SIA6, STAG3, STARD13, STARD5, STAT4, STC2, STEAP1B, STEAP4, STIL, STIM2, STK32B, STMN1, STMN2, STMN3, STPG2, STRBP, STS, SUCNR1, SUGCT, SULF2, SULT1B1, SULT1C2, SULT1C4, SULT4A1, SUMF1, SVOP, SWSAP1, SYCE1L, SYCP2, SYN1, SYN2, SYNDIG1, SYNPO2L, SYP, SYT1, SYT13, SYT5, SYTL1, SYTL3, TAFA2, TAGAP, TAGLN2, TANC1, TBC1D32, TBC1D7, TBC1D8, TBCCD1, TC2N, TCEAL1, TCF19, TCF7, TCHH, TDRD10, TDRD9, TEK, TEKT4, TENM4, TENT4B, TENT5A, TENT5C, TESPA1, TEX14, TFRC, TGFB2, THBD, THBS1, THEMIS, THNSL1, THOC6, THRB, THSD7A, THY1, TIAM1, TICAM2, TIGD1, TIGD4, TIGD6, TIMP1, TLE4, TLN2, TLR10, TLR4, TMEM117, TMEM119, TMEM131L, TMEM154, TMEM163, TMEM169, TMEM17, TMEM191B, TMEM232, TMEM35A, TMEM52B, TMIGD2, TMPRSS9, TMSB10, TMSB4X, TMSB4Y, TMT1B, TMTC1, TMTC2, TNF, TNFAIP3, TNFRSF10C, TNFRSF11B, TNFRSF13B, TNFRSF13C, TNFRSF1B, TNFRSF25, TNFRSF4, TNFSF18, TNIP3, TOM1L1, TOP2A, TOX, TPBG, TPD52, TPH1, TPI1, TPRG1, TPST1, TPT1, TREM2, TRERF1, TRH, TRHDE, TRIM36, TRIM72, TRMT1, TRMT10B, TRPC4, TRPS1, TSHZ1, TSHZ2, TSPAN10, TSPYL2, TTC28, TTC39C, TTC9, TUBA1A, TUBA1B, TULP2, TXLNB, TYMS, TYROBP, U2AF1L4, UBA52, UBASH3B, UBC, UBE2F, UBE2L5, UBE3D, UCHL1, UFSP1, UGCG, UGT2B17, UGT2B7, UNC5C, UQCRB, USP36, USP53, USP9Y, USPL1, UST, UTY, VAV3, VCAN, VEGFA, VGF, VIM, VMO1, VSIG4, VSIG8, VSNL1, VSTM4, VWC2, VWCE, WBP2NL, WDPCP, WDR31, WDR5B, WDR62, WDR88, WDR93, WIPF3, WNT2B, WWOX, XBP1, XKR9, XRCC4, XYLT1, YBX1, YWHAH, YY2, ZBED8L, ZBP1, ZBTB16, ZC2HC1B, ZC3H12C, ZC3HAV1, ZDHHC19, ZEB1, ZFP36, ZFP36L1, ZFP36L2, ZFP92, ZFTA, ZIK1, ZMAT3, ZMYND12, ZNF19, ZNF211, ZNF230, ZNF260, ZNF280B, ZNF300, ZNF302, ZNF331, ZNF366, ZNF367, ZNF385D, ZNF407, ZNF425, ZNF442, ZNF461, ZNF517, ZNF556, ZNF565, ZNF572, ZNF608, ZNF662, ZNF711, ZNF727, ZNF768, ZNF784, ZNF804A, ZNF821, ZNF830, ZNF843, ZNF845, ZPBP, ZPLD1, ZSWIM1, ZSWIM5, ZWINT
Column: 41467_2024_49312_MOESM9_ESM.xlsx-Start_versus_end-Differential_gene_expression_DGE_over_start_and_end_points_pseudotime_trajectories; 41467_2024_49312_MOESM9_ESM.xlsx-Start_versus_7_5-Differential_gene_expression_DGE_over_start_and_middle_7_5_points_pseudotime_trajectories; 41467_2024_49312_MOESM9_ESM.xlsx-Association-Association_of_gene_expression_with_pseudotime_trajectories

Paper: PMC11169395 (part 2 of 2)
